Source: Rummagene, which extracts columns of genes from supplementary tables. Genes are given as human symbols even where the study used another organism, and not in the table's order.

Genes (6): CDKN2B KLK3 CCND1 E2F1 FKBP5 TBP
Column: 13046_2024_3233_MOESM2_ESM.docx-1-Supplement_Table_2_Sequence_of_primers_used_in_qRT-PCR_5_-3

Paper: PMC11648305
